Gene lists read by software from the paper's tables and supplementary files (Rummagene). Names were converted to human gene symbols, whatever the organism studied; row order is not kept.

Genes (11): AHR AR AURKA DLD EGFR GAPDH PKM PPIF PRMT1 RAD51 UCP1
Column: main.nxml-Table_1-Proteins

Paper: PMC11402764
